Source: Rummagene, which extracts columns of genes from supplementary tables. Genes are given as human symbols even where the study used another organism, and not in the table's order.

Genes (9): SPP1 FBN1 FN1 COL1A1 THBS1 COL5A1 COL3A1 TNC FBLN1
Column: 41467_2026_69007_MOESM1_ESM.pdf-0-HAS2

Genes (10): THBS1 FN1 SPP1 TNC POSTN COL5A1 COL3A1 COL1A1 ACAN SPARC
Column: 41467_2026_69007_MOESM1_ESM.pdf-0-FBLN1

Genes (12): SPP1 TNC COL5A1 FN1 HAS2 THBS1 FBN1 COL3A1 COL1A1 ACAN FBLN1 POSTN
Column: 41467_2026_69007_MOESM10_ESM.xlsx-Figure_1b-Figure_1b_Metabric_LumA_B_HER2_Basal

Genes (13): HAS2 COL1A1 POSTN FBLN1 THBS1 SPP1 COL3A1 SPARC FBN1 ACAN COL5A1 TNC FN1
Column: 41467_2026_69007_MOESM11_ESM.xlsx-Supplementary_Fig_1b-Supplementary_Fig_1b_TCGA_LumA_B_HER2_Basal; 41467_2026_69007_MOESM11_ESM.xlsx-Supplementary_Fig_1c-Supplementary_Fig_1c_CCLE_Lum_HER2_Basal

Paper: PMC12881594
